Paper: PMC6433655
Source: Rummagene, which extracts columns of genes from supplementary tables. Genes are given as human symbols even where the study used another organism, and not in the table's order.

Column: JCMM-23-2753.nxml--Target
Caption: miRNAs targeting multiple components of the same pathway at different points (Figure 5B, Table **3**)  Selected miRNAs targets from biological processes and pathways associated with T2DM progressionCCNG1CDC7CDK10CDK4CDK6CDKN1BE2F3E2F5FOXN3MCM10MCM3AIFM3BAXBCL2BCL2L1BCL2L2BECN1BNIP3CASP8AP2VMP1APCCADM1CAV1CD164COL4A2ITGB1ITGB3NCAM1RHOAAKT3IGF1RIGFBP3MAPK1MAPK3PIK3R4PTPN1PTPN2ALDH5A1ALDOAB3GALNT1FUT8G6PC3GALNT10GALNT7LDHALDHBMYORGACVR1BACVR1CACVR2BTGFB2
Genes (51): ACVR1B, ACVR1C, ACVR2B, AIFM3, AKT3, ALDH5A1, ALDOA, APC, B3GALNT1, BAX, BCL2, BCL2L1, BCL2L2, BECN1, BNIP3, CADM1, CASP8AP2, CAV1, CCNG1, CD164, CDC7, CDK10, CDK4, CDK6, CDKN1B, COL4A2, E2F3, E2F5, FOXN3, FUT8, G6PC3, GALNT10, GALNT7, IGF1R, IGFBP3, ITGB1, ITGB3, LDHA, LDHB, MAPK1, MAPK3, MCM10, MCM3, MYORG, NCAM1, PIK3R4, PTPN1, PTPN2, RHOA, TGFB2, VMP1
